Paper: PMC11403863
Source: Rummagene, which extracts columns of genes from supplementary tables. Genes are given as human symbols even where the study used another organism, and not in the table's order.

Column: 41065_2024_336_MOESM2_ESM.docx-0-m6A_regulators
Genes (23): ALKBH5, FMR1, FTO, HNRNPA2B1, HNRNPC, IGFBP1, IGFBP2, IGFBP3, LRPPRC, METTL14, METTL16, METTL3, RBM15, RBM15B, RBMX, VIRMA, WTAP, YTHDC1, YTHDC2, YTHDF1, YTHDF2, YTHDF3, ZC3H13

Column: 41065_2024_336_MOESM2_ESM.docx-0-m5C_regulators
Genes (15): ALYREF, DNMT1, DNMT3A, DNMT3B, NOP2, NSUN2, NSUN3, NSUN4, NSUN5, NSUN6, NSUN7, TET1, TET2, TET3, TRDMT1
